Paper: PMC10264397
Gene lists read by software from the paper's tables and supplementary files (Rummagene). Names were converted to human gene symbols, whatever the organism studied; row order is not kept.

Column: 41467_2023_39119_MOESM1_ESM.pdf-4-Gene
Caption: To assist the crystallization of the extracellular domain (ECD) of Siglec-**1**  Supplementary Information
Genes (23): ADGRA3, CD44, ATP1A4, HLA-A, MUC5B, JCHAIN, MS4A10, SLC4A2, PAICS, KIDINS220, ITGB2, CALR, CP, S100A9, HLA-E, ATP1A3, LGALS7, TMPRSS13, S100A8, STATH, PIGR, TF, ITGAM

Column: 41467_2023_39119_MOESM1_ESM.pdf-5-PDZD2
Caption: To assist the crystallization of the extracellular domain (ECD) of Siglec-**1**  Supplementary Information
Genes (9): SYTL2, AHSG, SHROOM3, RYR2, VLDLR, ORM1, LRTM3, PHB2, MSN
